Paper: PMC9916790
Gene lists read by software from the paper's tables and supplementary files (Rummagene). Names were converted to human gene symbols, whatever the organism studied; row order is not kept.

Column: ijms-24-02567.nxml--Gene_Name
Caption: a shorter list of 10 discriminatory uniquely identified peptides among the different tissue regions (**Table 2**)  List of the 10 uniquely identified signals used for automatic segmentation. Over-expressed peptides are highlighted in red, under-expressed ones in green. THYP: Surrounding not nodular thyroid parenchyma, HP: HyperplasticRBMXCOL1A1COL1A2PRDX1SFPQHNRNPMCOL6A3PPIACOL6A1
Genes (9): COL1A1, COL1A2, COL6A1, COL6A3, HNRNPM, PPIA, PRDX1, RBMX, SFPQ
